Source: Rummagene, which extracts columns of genes from supplementary tables. Genes are given as human symbols even where the study used another organism, and not in the table's order.

Genes (7): ALK BRAF EGFR ERBB2 MET RET ROS1
Column: cells-08-00442.nxml--Molecular_Target
Caption: as there are now several molecular targets and FDA-approved drugs for advanced-stage NSCLC [19,20,21,22]. **Table 1**  Molecular targets in non-small cell lung cancer (NSCLC), their prevalence, patient characteristics and the targeted therapies applied (FDA approved). Adapted from [22]RASEGFRALKROSRETBRAFHER2MET

Paper: PMC6562953
